Gene lists read by software from the paper's tables and supplementary files (Rummagene). Names were converted to human gene symbols, whatever the organism studied; row order is not kept.

Genes (11): BRCA1, BRCA2, CDH1, DCC, DPYD, EPHA3, GATA3, MAP3K1, PIK3CA, SETDB1, TP53
Column: MOL2-19-3613-s002.xlsx-Supplementary_Table_S9-Supplementary_Table_9_Odds_ratios_from_Fisher_s_exact_test_to_detect_associations_between_somatic_mutations_and_predicted_HRD_status

Paper: PMC12688163
